Paper: PMC8841510
Source: Rummagene, which extracts columns of genes from supplementary tables. Genes are given as human symbols even where the study used another organism, and not in the table's order.

Column: Table_2.docx-0-Table_S2_Univariate_Cox-regression_corrected_for_multiple_hypothesis_testing_Bonferroni_correction; Table_3.docx-0-Table_S3_Optimal_cut-offs_for_survival_analyses
Caption: benefit receiving anti-PD-1 or anti-PD-L1 antibody immunotherapy, we performed a univariate Cox-regression analysis ( **Table S2**)  Click here for additional data file
Genes (7): A2M, ALB, ATP5MK, CP, CRP, HP, SERPINA1
